Paper: PMC4861697
Source: Rummagene, which extracts columns of genes from supplementary tables. Genes are given as human symbols even where the study used another organism, and not in the table's order.

Column: v1.xml-Table_1-Target
Genes (8): ICAM1 LOX MMP2 CXCL1 NPPA IL18 IL6 CXCL2
